Paper: PMC6354904 (part 5 of 6)
Gene lists read by software from the paper's tables and supplementary files (Rummagene). Names were converted to human gene symbols, whatever the organism studied; row order is not kept.

Column: 125_2018_4612_MOESM5_ESM.xlsx-PF-Gene_name
Caption: analogous manner for the stages shared between the protocols (ESM Methods; ESM Tables 6, **7**)  (XLSX 295 kb)
Genes (1098): AAMDC ABHD8 ACADSB ACKR3 ACOX2 ACSM3 ACTA1 ACTA2 ACTC1 ACTG2 ACTN1 ACVR2B ADAM19 ADAM28 ADAMTS1 ADAMTS16 ADAMTS18 ADAMTS19 ADAMTS9 ADAMTSL4 ADCY5 ADGRA1 ADGRA2 ADGRB2 ADGRG7 ADGRL2 ADGRL4 ADI1 ADM2 AFAP1L2 AGT AIFM2 AK7 AKAP7 AKR1D1 ALPK3 ALPL ALS2CL AMD1 ANGPTL2 ANK2 ANKRD1 ANKRD33B ANKRD9 ANKS4B ANO1 ANPEP ANTKMT ANXA11 ANXA4 AOX1 AP1AR APELA APLP1 APOB APOBEC3C AQP10 ARHGAP26 ARHGAP28 ARHGAP29 ARHGDIG ARID5B ARL15 ARL6IP5 ARPC1B ARRDC3 ARRDC4 ARSI ARSJ ASB2 ATF1 ATG9B ATOX1 ATP2B1 ATP5F1E ATP5IF1 ATP5MC1 ATP5ME ATXN1 ATXN7L1 ATXN7L2 AURKB AXL B2M B3GALNT1 B3GALT1 B4GALT6 BACH1 BANK1 BAX BCAS3 BCL6 BHLHE40 BIRC3 BLOC1S2 BLTP3B BLVRB BMI1 BMP6 BMP8B BNC1 BOK BOLA1 BOLA3 BRPF3 BST2 BTN3A3 C10orf95 C12orf75 C16orf86 C18orf32 C1QL1 C1QTNF4 C1orf94 C21orf91 C3orf52 C5 C9orf40 CACNA2D3 CACNG4 CALB2 CAPG CAPSL CARD10 CAVIN1 CAVIN3 CAVIN4 CBR1 CBX6 CCDC146 CCDC167 CCDC28B CCDC88B CCKBR CCL2 CCN1 CD177 CD22 CD34 CD4 CD40 CD55 CD63 CD82 CD9 CDH10 CDH11 CDH13 CDH5 CDH6 CDH8 CDKN1A CDKN2A CDKN2B CDKN2C CDKN2D CDKN3 CEACAM6 CELA3A CELF2 CEMIP CENPW CEP19 CERCAM CFAP119 CFAP53 CFAP95 CFTR CGREF1 CHAC1 CHAMP1 CHD5 CHIC2 CHML CIB1 CIC CIMAP1B CIMIP5 CISD2 CITED2 CKS2 CLDN1 CLDN3 CLEC11A CLIC5 CLMN CLN6 CLPS CLSTN2 CLTB CLVS2 CMC2 CMTM8 CNN1 CNOT12 CNPY4 COL12A1 COL1A1 COL1A2 COL23A1 COL6A2 COL8A1 COMTD1 COPS9 COPZ2 CORO2B CORO6 COTL1 COX17 COX6C CPA1 CPA2 CPB1 CPEB4 CPM CPN1 CPNE2 CRABP2 CREB1 CREB3L3 CREB5 CREBBP CRTAC1 CSDC2 CSF1 CSMD3 CSPG5 CSRNP2 CSRP1 CST2 CST3 CST5 CTF1 CTSC CTTNBP2 CTU1 CUEDC1 CXCL6 CXCL8 CYB5R2 CYBA CYP1B1 CYP26A1 CYP26B1 CYP27A1 CYP2S1 CYSTM1 CYYR1 DAD1 DAPK3 DBI DBNDD2 DDAH1 DDB2 DDHD1 DDIT3 DDR1 DEGS1 DENND2C DENND3 DGKA DHX33 DIAPH3 DIPK1A DIPK2A DLAT DLC1 DLG5 DNAH12 DNAH5 DNAI1 DNAI3 DNAJB1 DNAJB9 DOCK1 DPM3 DPPA4 DPYS DPYSL3 DRC10 DRC2 DSCAML1 DTNA DTWD2 DUSP18 DUSP5 DUSP8 DYNC2I2 DYNLT1 DYNLT5 DYRK2 DZIP1L EDIL3 EDN1 EDNRA EFHC1 EFHD2 EFNB2 EGLN3 EHD4 EHMT2 EIF4B ELF3 ELK3 ELL2 EML2 EML5 EMX1 ENC1 ENDOD1 ENTREP1 EP300 EPC2 EPDR1 EPHA2 EPHA3 EPHA4 EPHA6 EPHB6 EPS8 EPS8L2 ERAP1 ERH ERICH5 ERMAP EVA1B EXPH5 EYA1 EYA2 F12 F2 F5 FAM107B FAM117B FAM131B FAM167B FAM219A FAM229B FAS FASN FAXDC2 FBLN5 FBXL2 FBXL8 FBXO2 FCHSD1 FDXR FEZ1 FGB FGF14 FGF8 FHL2 FKBP1B FLACC1 FLNC FLRT3 FLYWCH1 FLYWCH2 FMOD FOS FOSL1 FOXH1 FOXN3 FRAT2 FRK FRMD4A FTCD FZD4 GALK1 GALNT16 GALNT17 GALNT3 GATA3 GBE1 GCAT GCG GCHFR GDA GDF7 GDPD5 GEM GHR GIPC2 GLIPR1 GLRX GLS GLT8D2 GNG11 GNG12 GNG2 GNG5 GOLGA8A GOLM1 GPR157 GPR37L1 GPR87 GPRC5A GPX3 GRAMD1C GRAP2 GRHL3 GRIN2A GRIN3B GRM8 GSAP GTF2E2 GTF2H5 GTF2IRD2 GTF2IRD2B GUCY1A2 GUCY1B1 GZF1 H2AJ H2BC12 HABP4 HAPLN3 HBEGF HCN1 HDAC9 HECTD2 HEG1 HEPACAM2 HERPUD1 HES4 HES6 HEXIM1 HEY1 HHIP HIPK2 HIVEP3 HMGCR HMGCS1 HMGN3 HMMR HNMT HOMER1 HOXA1 HOXA3 HOXA4 HOXA5 HOXB1 HOXB2 HOXB3 HOXB4 HPSE HRH3 HRK HS3ST3A1 HS3ST3B1 HS6ST1 HSBP1 HSPA13 HSPA4L HSPB1 HSPB8 HTR1E HYCC1 IAH1 IBA57 ID2 IER3 IER5L IFFO2 IFI27L2 IFI6 IFIT1 IFITM1 IFT25 IGFBP2 IGFBP4 IGFBP5 IGFBP7 IKBIP IL11 IL27RA IL32 ING3 INKA2 INO80D INPP5D INSIG1 IQUB IRF1 IRF8 ISG15 ISL2 ISX ISYNA1 ITGA2 ITGA3 ITGA5 ITGAE ITGB4 ITGB6 ITPKA ITPKB JADE2 JAK1 JHY JPH2 JUNB KANK3 KANSL1L KCNH1 KCNK6 KCNQ5 KCNS3 KCNV1 KCTD1 KCTD19 KDELR3 KDR KIAA0040 KIAA0319 KIAA0930 KIAA1958 KIT KLF10 KLF12 KLF15 KLHDC9 KLHL29 KMT2D KREMEN1 KREMEN2 KRT10 KRT18 KRT7 KRTCAP2 LAMA3 LAMC2 LANCL2 LAYN LBX2 LDAF1 LDB3 LEFTY2 LEMD3 LGI2 LGMN LGR4 LIF LIMA1 LIN28A LIPG LMCD1 LMOD1 LNP1 LONRF1 LOX LOXL1 LOXL2 LOXL4 LPAR3 LRFN1 LRFN4 LRPPRC LRRC20 LRRC58 LRRK2 LRRN2 LRRN3 LRRN4 LRTOMT LTB LTBP4 LTBR LTV1 LURAP1L LUZP2 LYPD1 LYST LZTS1 MAB21L4 MACC1 MAFF MAFK MANEA MANSC1 MAP3K6 MAPRE3 MARCHF2 MATN2 MBD6 MBNL2 MCAM ME3 MEGF6 MELTF MEOX1 MET METRN METTL1 METTL5 MEX3B MFNG MGST3 MICAL2 MIEN1 MIF4GD MISP3 MITF MLLT11 MMP10 MMP24 MNS1 MNX1 MOB3C MORN2 MORN5 MPP2 MPZ MRPL34 MRPL41 MSH4 MSRB3 MT2A MTARC1 MTHFD2L MTMR11 MXD1 MXD3 MYADM MYB MYCN MYH11 MYL12A MYL12B MYL6 MYL7 MYL9 MYLK3 MYO16 MYO3A MYOZ3 MZT2B NACC2 NAV3 NBEAL1 NCF2 NCKAP5 NDRG4 NDUFA12 NDUFA13 NDUFA2 NDUFAF3 NDUFAF8 NDUFB3 NDUFC1 NDUFS5 NEDD8 NEDD9 NELL2 NENF NES NETO1 NEXN NFATC2 NFIB NFS1 NGF NGFR NHERF2 NICOL1 NID2 NIPAL2 NIPAL3 NIPAL4 NKAIN4 NMB NME3 NMRK2 NMT2 NOB1 NODAL NOTCH1 NPAS4 NPM3 NPNT NPPB NPW NR1D2 NR2F2 NR4A2 NRROS NTN1 NTNG1 NTRK2 NTS NUAK2 NUDT4 NUMBL NUP160 NUSAP1 NUTF2 NXPH3 NYAP1 ODAD1 ODAD3 OLFML2B OPRL1 OPTN ORAI3 OSBPL10 OSMR OST4 OTULINL OVCH2 P2RY1 P3H2 P4HTM PADI2 PAG1 PAH PALLD PALMD PANK3 PAQR5 PAQR9 PATZ1 PBK PCOLCE2 PCSK5 PCTP PCYT2 PDGFA PDGFB PDGFD PDIA2 PDLIM3 PDLIM4 PDLIM7 PDPN PDX1 PEA15 PEAR1 PEX39 PFN1 PGBD2 PHF19 PHLDA2 PHLDA3 PIERCE2 PIK3IP1 PIK3R1 PKDCC PLA2G3 PLA2R1 PLAC8 PLAU PLCE1 PLCG2 PLCH1 PLEKHA2 PLEKHB1 PLN PLPPR1 PLXNA4 PMAIP1 PODXL POLR2L POLR3GL POMC POPDC1 POSTN POTEC PPARG PPP1R13L PPP1R14A PPP1R15B PPP1R35 PPP2R5B PPP3CC PRADC1 PRC1 PRDM1 PRDM6 PRICKLE1 PRIMA1 PRKG2 PRLR PRR19 PRR5L PRR7 PRRX2 PRSS12 PRSS23 PRSS3 PRTG PSG1 PSG8 PTCH1 PTCHD4 PTPRH PTTG1 PXDC1 PYGM QKI QPCT RAB11FIP1 RAB11FIP2 RAB24 RAB27B RAB6B RABAC1 RACGAP1 RADIL RAG1 RARG RARRES2 RASL10A RASSF4 RBM47 RBMS3 RBP1 RBP4 RCAN1 RCHY1 RCOR3 RDX RETSAT RFTN1 RGS3 RGS6 RHOB RHOC RIBC2 RIMS2 RIMS4 RIPPLY3 RND1 RNF152 RNF213 RNF44 ROBO1 ROBO2 ROMO1 RORA RPL39L RPS27L RPS6KA4 RPUSD4 RRAS RSPO3 RTN4IP1 RUNX1 RXRA S100A3 S1PR1 S1PR3 SACK1B SACK1F SALL1 SAMD4A SC5D SCD5 SCN4B SCNN1A SCPEP1 SCRN1 SCUBE3 SDC1 SDK1 SEL1L3 SELENOM SEMA3A SEMA3D SEMA3E SERPINA5 SERPINB6 SERPINB9 SERTAD1 SESN2 SESN3 SETD7 SFXN3 SFXN5 SGCD SGIP1 SGSM1 SH2D3A SH2D3C SH3BGR SHB SHISA4 SIAH1 SIPA1 SIRT1 SKAP2 SLC10A4 SLC15A2 SLC16A14 SLC1A3 SLC20A2 SLC22A3 SLC25A12 SLC25A18 SLC25A20 SLC25A23 SLC25A35 SLC2A12 SLC2A13 SLC30A4 SLC30A8 SLC31A1 SLC38A1 SLC38A2 SLC38A4 SLC3A1 SLC44A3 SLC67A1 SLC6A19 SLC6A9 SLC7A11 SLC7A8 SLCO5A1 SLFN13 SLITRK6 SMC3 SNAP25 SNTB1 SNX16 SOCS2 SORL1 SOWAHC SOX17 SP2 SP3 SPA17 SPACA6 SPACA9 SPATA18 SPEF1 SPHK1 SPINK1 SPINT2 SPOCD1 SPOCK1 SPR SPTLC3 SPX SRCAP SRI SRR SSBP4 SSH1 SSH3 ST6GAL2 ST6GALNAC3 STAG1 STARD13 STBD1 STK32A STMN2 STPG1 SULF2 SULT1C2 SULT2A1 SUN2 SUSD5 SV2B SYNE1 SYNE3 SYNGR1 SYNGR3 SYNPR SYT1 SYTL2 TAC4 TAFA4 TAGLN TAGLN2 TANC1 TAP1 TBX3 TCEANC2 TCF21 TCIM TDO2 TEF TENT5A TET3 TFCP2L1 TFPI TFPI2 TGFA TGFB1 TGFB1I1 TGFB3 TGFBI TGFBR2 TGM2 THBD THBS1 THPO TICAM1 TIMP3 TINAGL1 TM4SF1 TM7SF3 TMA7 TMEM102 TMEM107 TMEM14A TMEM178A TMEM178B TMEM200B TMEM240 TMEM268 TMOD1 TNC TNFRSF10A TNFRSF10C TNFRSF12A TNFRSF9 TNIK TNRC6C TNS1 TOX3 TP53INP2 TPBG TPD52L1 TPM1 TPM2 TPX2 TRADD TRAF3IP2 TRIM33 TRIM69 TRIM71 TRNP1 TSPAN11 TSPAN15 TSPO TTYH1 TUBA1A TUBB6 UBE2C UBE2S UBE2T UBIAD1 UBL5 UBXN8 UCP2 UNC5D UNC93B1 UQCRQ URB2 USP2 USP25 UST UTP25 VAMP8 VAT1L VCAN VCL VGLL3 VSIR VSNL1 VWA2 VWA3A VWA3B VWF WASHC3 WFDC2 WHRN WIPF1 WNK2 YBX2 YPEL2 YPEL3 ZAP70 ZBED3 ZBED8 ZBTB16 ZCRB1 ZFP42 ZFP69B ZFTA ZMYND10 ZNF10 ZNF253 ZNF268 ZNF33B ZNF48 ZNF486 ZNF566 ZNF587B ZNF614 ZNF626 ZNF649 ZNF678 ZNF695 ZNF708 ZNF721 ZNF737 ZNF765 ZNF775

Column: 125_2018_4612_MOESM5_ESM.xlsx-PE-Ensembl_ID; 125_2018_4612_MOESM5_ESM.xlsx-PE-Gene_name
Caption: analogous manner for the stages shared between the protocols (ESM Methods; ESM Tables 6, **7**)  (XLSX 295 kb)
Genes (40): ACTA2 ANXA1 ATF7IP2 BNIP3 CDKN1A CFAP91 CFH CHPF GMNN HSPB1 ICAM1 IER3 IHH IL32 ITGA2 JAM2 LIPG LOXL2 LTB MAPK4 MMP2 NGFR OSMR PAPPA PHLDA2 PIK3IP1 PKHD1 PREX2 RABAC1 RFTN1 SALL4 SCARF2 SYNGR2 TAPBP TESC TINAGL1 TM4SF1 TNC TNFAIP2 WNT10A

Column: 125_2018_4612_MOESM5_ESM.xlsx-EN-Ensembl_ID
Caption: analogous manner for the stages shared between the protocols (ESM Methods; ESM Tables 6, **7**)  (XLSX 295 kb)
Genes (2030): A1CF AACS AAK1 AAMDC AARD AASS ABCA10 ABCA3 ABCA7 ABCA9 ABCB1 ABCB4 ABCC8 ABCG1 ABHD13 ABHD14A ABHD15 ABLIM3 ABTB2 ACADSB ACAN ACAP3 ACKR1 ACLY ACOT11 ACP5 ACSF2 ACSM3 ACTL6B ACVR1C ADA ADAM19 ADAMTS13 ADAMTS16 ADAMTS19 ADAMTS2 ADAMTS5 ADAMTS7 ADAMTSL3 ADAP2 ADARB2 ADCY1 ADCY2 ADCY3 ADCY5 ADCY6 ADCY9 ADGRA1 ADGRA2 ADGRF3 ADGRG1 ADGRG6 ADH6 AFF3 AGBL3 AGPAT2 AGRN AGTRAP AHCYL2 AIF1L AKAP11 AKAP5 AKAP7 AKR1C1 AKR1C2 ALCAM ALDH16A1 ALDH1B1 ALDH3A2 ALKAL2 ALKBH2 ALOX15 ALPK2 AMER3 AMOTL2 AMPD2 ANK2 ANKH ANKRD1 ANKRD13B ANKRD18B ANKRD36C ANKRD44 ANKRD6 ANKS1B ANKS4B ANLN ANO4 ANO5 ANO7 ANP32A ANP32E ANTXR1 ANXA10 ANXA4 AP3B2 APBA1 APLP1 APOA2 APOC3 AQP7 ARFGEF2 ARHGAP19 ARHGAP20 ARHGAP33 ARHGEF10 ARHGEF19 ARHGEF28 ARHGEF38 ARHGEF39 ARHGEF4 ARL6 ARNT2 ARPP21 ART3 ASAP1 ASB2 ASCL2 ASF1B ASIC1 ASIC2 ASPM ASTN2 ATAD5 ATF7IP2 ATG2A ATOSA ATP10B ATP1A1 ATP1A3 ATP1B1 ATP2A2 ATP2A3 ATP2B2 ATP6V0A1 ATP6V0D1 ATP6V0E2 ATP6V1A ATP6V1B2 ATP6V1C1 ATP6V1G2 ATP8A1 ATP9A ATXN7L2 AURKA AURKB AUTS2 B2M B3GALNT1 B3GAT1 B3GNT8 BAALC BACE2 BAIAP2L1 BAIAP3 BAMBI BARD1 BASP1 BAZ1A BBC3 BBLN BCAR3 BCL2L12 BCL2L2-PABPN1 BICC1 BICDL1 BIK BIN1 BIRC5 BLM BLOC1S4 BLTP3B BMF BMP4 BMPR1B BORA BRCA1 BRINP3 BRIP1 BSCL2 BSN BTF3 BTN2A2 BTN3A2 BUB1 BUB1B C14orf132 C18orf54 C1QL1 C1QL3 C1orf159 C22orf42 C2CD2L C2CD4A C3orf70 C3orf80 C4orf50 C5 C5orf24 C5orf34 C6 C8orf34 C8orf48 C8orf58 CA14 CA7 CABLES1 CACNA1A CACNA1B CACNA1C CACNA1D CACNA1E CACNA1G CACNA1H CACNA2D1 CACNA2D2 CACNA2D3 CADM2 CADM3 CADPS CALB1 CALB2 CALCOCO2 CALU CAMK2A CAMK2N1 CAMKV CARMIL3 CASP10 CASP7 CASR CBLIF CBLN1 CBLN2 CBS CBX2 CBX3 CBX6 CCDC102A CCDC126 CCDC141 CCDC148 CCDC15 CCDC150 CCDC178 CCDC188 CCDC198 CCDC34 CCDC8 CCL2 CCNA1 CCNA2 CCNB1 CCNB2 CCND1 CCND2 CCNE1 CCSER1 CD101 CD200 CDC20 CDC25A CDC25C CDC42BPA CDC42EP1 CDC42EP3 CDC42EP4 CDC7 CDCA3 CDCA4 CDCA5 CDCA8 CDH11 CDH2 CDH23 CDH4 CDH6 CDH8 CDHR1 CDHR2 CDK1 CDK2 CDK4 CDK5R1 CDKN1C CDKN2A CDKN3 CDR2 CDT1 CEACAM1 CELA3A CELF2 CELF3 CELF4 CELSR3 CEND1 CENPE CENPF CENPH CENPK CENPM CENPU CENPW CEP15 CEP55 CERKL CERS6 CES4A CFAP107 CFAP221 CFAP263 CFAP65 CFH CFTR CGN CHAF1A CHAF1B CHDH CHEK1 CHEK2 CHGA CHODL CHRNA1 CHRNA3 CHRNA4 CHRNA5 CHRNB2 CHRNB4 CHST14 CHST15 CHST2 CHST3 CHST6 CHST8 CHSY1 CIBAR2 CIDEB CIROZ CISH CKAP4 CKB CKMT1A CKMT1B CKS1B CKS2 CLASP2 CLCN1 CLDN10 CLEC2D CLEC7A CLIP3 CLMN CLSPN CLSTN3 CLTCL1 CMIP CMPK2 CMTM3 CMTM7 CNGA3 CNGA4 CNGB1 CNIH2 CNN1 CNN3 CNP CNTN1 CNTN3 CNTNAP5 COL11A1 COL18A1 COL1A1 COL21A1 COL25A1 COL28A1 COL2A1 COL4A1 COL4A2 COL5A2 COL6A6 COL9A1 COL9A3 COQ10A CORO1A CORO2B CORO7 COXFA4 CPA2 CPAP CPEB2 CPEB3 CPEB4 CPNE4 CPT1A CRACDL CREBL2 CRISPLD1 CRMP1 CROCC2 CRTAP CRTC1 CRYBA2 CRYBG3 CSMD3 CSPP1 CSRNP3 CSRP2 CTDSPL CTNNA3 CTSH CX3CL1 CXCL5 CXCR4 CYBA CYLD CYP2C8 CYP2E1 CYREN CYS1 CYTIP DAAM1 DAB1 DAGLA DBF4B DCBLD2 DCC DCLK1 DCP2 DCTPP1 DDC DDX25 DECR1 DEK DENND4A DEPDC1B DEPTOR DHRS2 DHRS3 DHRS7B DIO1 DISP3 DKK2 DLC1 DLG2 DLG4 DLGAP2 DLGAP3 DLGAP4 DLGAP5 DLK1 DLL4 DLX4 DMXL2 DNAH1 DNAH12 DNAJA4 DNAJB5 DNAJB9 DNAJC12 DNAJC18 DNAJC6 DNASE1L2 DNASE2 DNER DNMBP DOCK10 DOCK3 DOK6 DONSON DOP1B DPCD DPEP1 DPF3 DPY19L1 DPYSL2 DRICH1 DSN1 DTL DTX4 DTYMK DUSP18 DUSP26 DUSP5 DUSP6 DUSP8 DZIP1L E2F1 E2F7 E2F8 EBF1 EBPL ECE1 ECT2 EDARADD EDEM2 EDEM3 EDN3 EDNRB EEF1A1 EEF1A2 EEF1B2 EEPD1 EFCAB5 EFEMP2 EFHD1 EFNA4 EHBP1 EID1 EIF2AK4 EIF4E3 EIF4EBP1 ELAPOR1 ELAVL2 ELF1 ELF5 ELFN1 ELMOD1 ELOVL4 ELOVL7 EME1 EME2 EMID1 EML5 EMP3 ENC1 ENHO ENO1 ENPP2 EPB41L2 EPB41L3 EPB41L4B EPHA5 EPHB3 EPHB4 EPHX1 EPHX3 EPOR EPS8 ERBB3 ERF ERGIC1 ERH ERICH5 ERMN ERN2 ERO1B ERVMER34-1 ESPL1 ESPN ESRRG ETFDH ETV4 ETV6 EVC2 EXT1 EZH2 F11R F3 F5 FABP3 FAM111A FAM131B FAM13C FAM162B FAM167A FAM171A1 FAM171B FAM174A FAM20A FAM222A FAM241A FAM78B FANCA FANCD2 FANCG FANCI FANCL FAT1 FAXC FBF1 FBL FBLN1 FBN3 FBXL4 FBXL7 FBXO32 FBXO34 FBXW7 FER1L5 FEV FFAR2 FGD4 FGD5 FGF12 FGF14 FGF17 FGF5 FGFR3 FGFR4 FGFRL1 FHL3 FHOD1 FHOD3 FIBIN FILIP1 FIRRM FITM2 FLCN FLRT2 FMN2 FMNL3 FNDC3B FNDC5 FNDC7 FNIP2 FOXM1 FOXN3 FOXO1 FOXP2 FRAS1 FRAT2 FREM1 FREM2 FRMD4A FRY FRZB FSCN1 FSD1L FSTL1 FSTL3 FTCD FUCA2 FUOM FYB2 FZD2 FZD7 FZD8 G6PC2 GAB2 GABBR2 GABRB3 GAD1 GALC GALM GALNT13 GALNT14 GALNT18 GALNT3 GAP43 GAS2L3 GAS7 GASK1A GASK1B GATA6 GATM GBA2 GCGR GCH1 GCLC GCLM GDAP1 GDAP1L1 GDF6 GDNF GDPD1 GFOD1 GFPT2 GFRA3 GINS1 GINS3 GINS4 GIP GIPR GJA4 GJC1 GLB1L2 GLIPR2 GLP1R GLS GLYCTK GMNN GNAI1 GNAO1 GNAS GNAT3 GNAZ GNG2 GNG4 GNG5 GP2 GPBAR1 GPC2 GPD1 GPM6A GPR137C GPR142 GPR158 GPR180 GPR68 GPRC5B GPRIN1 GPRIN3 GPSM2 GPX3 GPX7 GRAMD1B GRB10 GRIA2 GRIA4 GRIK3 GRIK5 GRIN3A GRIN3B GRK4 GRM3 GRM8 GSDME GSTM4 GSTO1 GSTP1 GTF2E2 GTSE1 GUCY1B1 GXYLT1 GYPC H2AC6 H2AX H2BC11 H2BC12 H2BC21 H2BC5 H4C16 H6PD HADH HAP1 HAPLN1 HAT1 HAUS1 HAUS4 HAUS5 HAUS8 HCFC2 HCN1 HCN3 HCN4 HDAC4 HDAC7 HDHD3 HEBP1 HECTD4 HECW1 HELLS HENMT1 HERC1 HES1 HES4 HES5 HEXB HEY1 HEYL HHAT HHEX HID1 HILPDA HIP1 HIPK2 HIPK3 HJURP HK2 HLF HMGA1 HMGA2 HMGB2 HMGCLL1 HMGN4 HMSD HNF1A HNRNPA1 HOGA1 HOPX HOXA2 HOXA3 HOXB3 HOXB4 HPCA HR HROB HS3ST5 HS6ST3 HSD17B14 HSPB1 HSPB8 HUNK HYCC2 IAPP ID1 ID2 ID3 IER3 IFFO1 IFFO2 IFITM10 IFNAR2 IFNGR2 IGDCC3 IGDCC4 IGF2 IGFBP1 IGFBP2 IGFBP5 IGSF21 IGSF9B IKZF2 IL11RA IL17RB IL23A IL6R IL6ST IMMP2L IMPA1 IMPG2 INA INCENP INKA2 INPP1 INPP4B INPP5J INS INSM1 INSYN2A IPO13 IQCB1 IQCN IQSEC1 IQSEC3 IRF2BP2 ISG15 ISL1 ISYNA1 ITGA1 ITGA5 ITGB5 ITIH1 ITPR1 JAG1 JAKMIP2 JAZF1 JCAD JPH4 KALRN KANK2 KAT2B KATNA1 KATNAL1 KBTBD6 KCNA2 KCNA3 KCNA6 KCNAB1 KCNB2 KCNC3 KCNC4 KCNG3 KCNH1 KCNH2 KCNH4 KCNH5 KCNH6 KCNIP1 KCNJ11 KCNJ16 KCNJ2 KCNJ3 KCNK13 KCNK17 KCNK9 KCNMA1 KCNN3 KCTD12 KDM7A KHK KIAA0408 KIAA0513 KIF11 KIF12 KIF15 KIF18A KIF18B KIF1A KIF20A KIF20B KIF21A KIF24 KIF26B KIF2C KIF3A KIF3C KIF5A KIF5C KIF7 KIFAP3 KIFC1 KIRREL1 KLF15 KLF9 KLHDC8A KLHL2 KLHL29 KLHL35 KLHL42 KMO KMT2D KNSTRN KNTC1 KPNA5 KRT18 KRT8 KSR2 KY LAMA1 LAMA4 LAPTM4B LASP1NB LCOR LCORL LCTL LDHB LDLRAP1 LEF1 LEFTY1 LFNG LGALS12 LGI3 LHFPL6 LIF LIG1 LIG4 LIMCH1 LIMD1 LIN28A LIN7A LIN7C LIPA LMBRD2 LMCD1 LMNB1 LMNB2 LMO1 LMO2 LMX1A LMX1B LPAR3 LRFN2 LRP1B LRP2 LRP4 LRP8 LRRC31 LRRC4 LRRC66 LRRC8C LRRCC1 LRRN1 LRRN4 LRRTM3 LRTM1 LSAMP LSM2 LSM4 LSS LUZP1 LYAR LYPD6 LYPD6B LYSMD2 LYST LZTS2 MACC1 MACROD2 MAD2L1 MADD MAFA MAFB MAFK MAGI1 MAGI2 MAGOH MALL MAML2 MAN1A1 MAN2A1 MANEAL MAP1A MAP1B MAP2 MAP3K12 MAP6 MAPK10 MAPK11 MAPK3 MAPK8IP1 MAPRE3 MARCHF11 MARCHF8 MAST1 MAST3 MAST4 MAT2B MBOAT2 MCAM MCF2L MCM2 MCM3 MCM5 MCM6 MCM7 MCOLN1 MCTP2 MDFI MDGA1 MDK MED30 MEGF10 MEGF11 MELTF MEOX1 MEST MET METRNL METTL21A METTL24 MEX3D MFAP2 MFGE8 MFSD6 MGAT4A MGME1 MICAL1 MICU3 MIGA1 MINDY1 MINDY3 MIS18BP1 MIX23 MKI67 MLXIPL MME MMP17 MMUT MN1 MND1 MNS1 MNX1 MOB1A MOB1B MOXD1 MPP2 MPZ MRC2 MRE11 MRGBP MRGPRF MRPL11 MRPL16 MSH6 MTBP MTCL3 MTMR6 MTMR7 MTSS1 MTSS2 MTUS2 MUC3A MVK MXD1 MXD3 MYBL2 MYCBP2 MYH11 MYH8 MYL12A MYL4 MYL7 MYO15B MYO16 MYO1A MYO1B MYO5A MYO5C MYO7A MYO7B MYT1 NAALADL1 NACA NACAD NACC2 NAP1L1 NAP1L5 NAPB NASP NAV1 NAV3 NBEA NCAM1 NCAN NCAPD2 NCAPG NCAPH NCKAP5 NDC1 NDC80 NDE1 NDRG4 NEBL NECAP1 NECTIN1 NECTIN2 NECTIN3 NEDD9 NEK2 NEK5 NELL1 NEMP1 NEMP2 NES NETO1 NEURL1B NEURL3 NEUROD1 NEUROD4 NEXN NFAM1 NFASC NFATC1 NFE2 NFE2L3 NFIB NFIL3 NFIX NFKBIA NHERF4 NIBAN1 NID1 NIF3L1 NINJ1 NKD2 NKIRAS1 NLRP1 NME4 NMNAT2 NMRAL1 NMRK2 NMT2 NNMT NOG NOL4 NOP53 NOTCH1 NOTCH2 NOTCH3 NPC1L1 NPM1 NPM3 NPPC NPTX2 NQO2 NR3C1 NR5A2 NR6A1 NRARP NRM NRP1 NRXN2 NSF NSG1 NSMCE1 NT5C NT5C2 NTM NTRK2 NUDT1 NUDT19 NUF2 NUP37 NUSAP1 NUTF2 NXPE3 NXPH1 NXT1 OBI1 OGFRL1 OIP5 OLFML2A OMA1 ONECUT2 OPCML OPN3 OPRD1 ORC1 ORC6 OSBPL6 OST4 OTUD1 OTULINL P4HA1 PABPC1 PALS2 PANK3 PAPSS1 PAQR5 PAQR9 PARD3 PARD3B PARD6G PARM1 PARP4 PARP6 PARPBP PARVB PAX4 PAX6 PBK PCDHAC1 PCDHAC2 PCLAF PCLO PCNA PCNT PCP4 PCSK2 PDE10A PDE2A PDE3A PDE3B PDE4C PDE4DIP PDE5A PDE8B PDGFA PDGFD PDLIM3 PDZD2 PDZK1 PELI3 PEPD PEX5L PFAS PFKFB2 PGM5 PGR PHF19 PHGDH PHLDA1 PHLDB1 PHYHD1 PI15 PI4KA PIANP PIERCE1 PIF1 PIK3AP1 PIM1 PIMREG PIP4P2 PIP5K1B PIPOX PITPNM2 PKD1 PKDCC PKHD1 PKIA PKN3 PKNOX2 PKP4 PLAAT5 PLAGL1 PLCB4 PLCD1 PLCG2 PLCL1 PLCL2 PLCXD3 PLD1 PLD3 PLEKHA1 PLEKHA4 PLEKHA6 PLEKHF2 PLEKHG4B PLK1 PLK4 PLOD1 PLPP2 PLPPR3 PLPPR4 PLPPR5 PLXNA2 PLXNC1 PMEL PMFBP1 PMP22 PNMA1 PNPLA7 POC1A POC1B PODXL PODXL2 POGLUT3 POLA2 POLD1 POLD3 POLE POLE2 POLE3 PON1 PON2 POP5 POU2AF1 POU2F2 POU4F2 PPARGC1A PPFIA2 PPIH PPM1E PPM1H PPM1J PPM1L PPP1R14C PPP1R17 PPP1R1A PPP1R2 PPP1R3C PPP2R5B PPP3R2 PPP6R1 PRC1 PRDM5 PRDX1 PREPL PRICKLE1 PRICKLE2 PRIM1 PRIM2 PRKAG2 PRKAR2A PRKCB PRKCD PRKCE PRKCG PRKCH PROC PROCR PROS1 PROSER2 PRR11 PRR18 PRSS35 PRUNE2 PSD PSD3 PSMC3IP PSMF1 PSRC1 PTCH2 PTCHD4 PTGDR2 PTGER2 PTGFRN PTGIS PTHLH PTN PTPN3 PTPRF PTPRN PTTG1 PTX3 PUS7 PXMP2 PYROXD1 QDPR QKI QPCT QSOX1 R3HDM1 RAB15 RAB27A RAB29 RAB30 RAB32 RAB34 RAB39A RAB3B RAB3C RAB3IL1 RAB42 RAB4A RAD54B RAD54L RALGPS1 RANBP1 RAP1B RAP1GAP RAPGEF5 RAPH1 RARRES2 RASGEF1B RASGRF1 RASGRF2 RASGRP1 RASL11B RASSF4 RASSF6 RBFOX3 RBL1 RBM20 RBM24 RBPMS2 RCAN2 RCAN3 RCBTB1 RCC1 RCC2 RCN1 RCN2 RCOR3 RDH12 REEP1 REEP2 REEP3 REG1A RESF1 REST RET RETREG1 RFC2 RFC4 RFC5 RFK RFPL2 RFTN2 RFX3 RFX6 RGCC RGMA RGP1 RGS17 RGS22 RGS3 RGS7BP RHBDD2 RHNO1 RHOBTB2 RHOC RHOH RHOJ RHOU RHOV RHPN1 RIBC2 RILPL1 RILPL2 RIMKLA RIMS2 RIMS4 RIOX2 RIPK2 RIPK4 RMI2 RNASEH2A RNASEH2B RND1 RNF11 RNF122 RNF145 RNF181 RNF182 RNF8 ROBO2 ROR2 RORB RPA1 RPA3 RPIA RPL10A RPL11 RPL12 RPL13 RPL14 RPL18A RPL19 RPL23 RPL23A RPL26 RPL27 RPL27A RPL29 RPL30 RPL31 RPL32 RPL34 RPL35 RPL35A RPL36 RPL37 RPL37A RPL38 RPL39L RPL4 RPL5 RPL7 RPL8 RPL9 RPLP2 RPP25 RPS11 RPS12 RPS13 RPS14 RPS15 RPS15A RPS16 RPS18 RPS19 RPS2 RPS20 RPS21 RPS24 RPS25 RPS27 RPS27A RPS29 RPS3A RPS6 RPS6KL1 RPS7 RPS8 RPSA RRBP1 RRM1 RTF1 RTKN2 RTN1 RTN2 RTN4R RUBCN RUBCNL RUFY3 RUMY4 RUNDC3A RUNX1T1 RYBP RYK RYR2 SACK1G SACS SAE1 SALL1 SALL4 SAMD13 SAMD3 SAMHD1 SAMSN1 SAPCD2 SAR1B SARM1 SAXO2 SAYSD1 SC5D SCAMP1 SCAMP5 SCARF2 SCG3 SCG5 SCGN SCN1A SCN3B SCN7A SCN8A SCNN1G SDK1 SEC14L5 SEC24D SEL1L3 SELENOH SELENOW SEMA3E SEMA5A SEMA6B SEPTIN10 SEPTIN3 SERINC1 SERINC2 SERINC5 SERP2 SERPINA1 SERPINA3 SERPINA4 SERPINA5 SERPINB9 SERPINF1 SERPING1 SERPINH1 SERPINI1 SERPINI2 SERTAD2 SERTAD4 SESN3 SESTD1 SEZ6 SEZ6L2 SFMBT1 SFMBT2 SFRP5 SGCB SGCD SGO1 SGPP1 SGTB SH2D3C SH3BP4 SH3BP5 SH3GL2 SH3GLB1 SH3TC1 SHC3 SHISA6 SHISAL1 SHISAL2B SHMT1 SIDT2 SIGLEC15 SIM1 SIPA1 SIPA1L2 SIRT2 SIX2 SIX4 SIX5 SKA1 SKA3 SKOR2 SLBP SLC15A3 SLC16A1 SLC16A12 SLC16A8 SLC17A6 SLC17A8 SLC17A9 SLC18A1 SLC18A2 SLC19A1 SLC22A3 SLC22A8 SLC24A2 SLC24A4 SLC25A12 SLC25A15 SLC25A21 SLC25A46 SLC29A1 SLC29A4 SLC2A10 SLC2A13 SLC2A14 SLC30A8 SLC35F4 SLC36A4 SLC37A1 SLC38A11 SLC41A2 SLC43A2 SLC43A3 SLC44A3 SLC44A4 SLC45A3 SLC4A10 SLC4A4 SLC4A8 SLC6A15 SLC6A18 SLC6A19 SLC6A6 SLC6A9 SLC7A2 SLC7A8 SLC9B2 SLCO2A1 SLF1 SLFN13 SLIT2 SLIT3 SMAD6 SMARCA2 SMC2 SMC3 SMC4 SMIM13 SMIM29 SMO SMPD1 SMPD3 SMPDL3A SNAI3 SNAP25 SNAP91 SNAPIN SNCAIP SNED1 SNPH SNRPA SNRPD2 SNRPE SNRPF SNRPG SNX18 SNX25 SNX29 SNX30 SNX32 SOCS2 SORBS3 SORCS3 SORD SOST SOX13 SOX5 SOX6 SOX9 SPAST SPC24 SPC25 SPDEF SPECC1 SPEF2 SPHK1 SPIB SPINK1 SPMIP1 SPOCK3 SPR SPRED3 SPRY1 SPSB4 SPTB SPTBN1 SPTBN2 SQOR SRD5A1 SRGAP3 SRRM4 SS18L1 SSC4D SSPN ST6GAL2 ST6GALNAC5 ST8SIA3 ST8SIA4 ST8SIA5 STAMBPL1 STAR STARD13 STARD4 STARD9 STAT1 STAT4 STIL STK17A STK3 STK32A STK32C STMN2 STMN4 STRC STUM STX12 STX1A STXBP1 STXBP5L SUCLG2 SULT1C2 SULT1E1 SURF4 SUSD4 SV2A SVIP SVOP SYDE1 SYN3 SYNDIG1 SYNDIG1L SYNJ1 SYNJ2 SYNPR SYT13 SYT14 SYT17 SYT2 SYT4 SYT5 SYT6 SYT7 TAC1 TACC3 TAFA2 TANC2 TAOK3 TAPT1 TATDN1 TBC1D31 TBCC TCF7 TCIM TCN1 TCTA TDRKH TEAD2 TECPR1 TEDC1 TENM2 TENM3 TENT5A TERF2IP TESC TFPI2 TFRC TGFB1 TGFB1I1 TGFB2 TGFBR2 TGFBR3 TGIF1 TGIF2 THEMIS2 THSD7A THY1 TIMP4 TJP1 TLNRD1 TLR2 TLR5 TM4SF1 TM4SF4 TMCC2 TMCC3 TMED8 TMEM106C TMEM108 TMEM121B TMEM123 TMEM132B TMEM132D TMEM135 TMEM141 TMEM163 TMEM169 TMEM175 TMEM178B TMEM184A TMEM196 TMEM198 TMEM200A TMEM200B TMEM218 TMEM221 TMEM233 TMEM243 TMEM256 TMEM258 TMEM63A TMEM65 TMEM72 TMEM74 TMEM86B TMEM92 TMOD1 TMOD2 TMPRSS11E TMPRSS3 TMPRSS6 TMSB10 TMTC1 TMX4 TNFAIP2 TNFRSF10B TNFSF10 TOGARAM2 TOLLIP TOM1L2 TONSL TOP2A TOX TP53 TP53AIP1 TP53INP1 TP53INP2 TP73 TPBG TPD52 TPD52L1 TPGS2 TPH1 TPK1 TPM2 TPM4 TPPP TPX2 TRAIP TRAK1 TRIB1 TRIM2 TRIM23 TRIM3 TRIM45 TRIM46 TRIM5 TRIM59 TRIP6 TRIQK TROAP TRPA1 TRPM3 TRPS1 TSHR TSPAN18 TSPAN2 TSPAN5 TSPAN8 TSPYL4 TSSC4 TSSK6 TTBK1 TTC22 TTC23 TTC39A TTF2 TTLL10 TTN TTYH1 TUB TUBA1B TUBA4A TUBB TUBB1 TUBB2A TUBB3 TUNAR TXK TXNDC16 TYRO3 UBE2C UBE2QL1 UBE2T UBL3 UBR3 UGDH UGT2A3 UGT3A1 ULK3 UMODL1 UNC13B UNC5D UNC79 UNC80 UNC93B1 UNG USH1C USH2A USP18 USP28 UXS1 VAC14 VAV3 VCAN VEGFC VGLL4 VLDLR VPS13C VPS37A VWA5A VWA5B1 VWA5B2 WASF3 WDHD1 WDR17 WDR7 WDR72 WDR76 WDR91 WFIKKN1 WFS1 WNK2 WNK4 WNT16 WSCD2 WWC2 XKR4 XKR7 XRCC3 XRN1 XYLT2 ZBTB41 ZBTB7C ZDHHC14 ZDHHC22 ZFHX2 ZFP36L1 ZFP36L2 ZHX2 ZHX3 ZMAT4 ZNF114 ZNF160 ZNF217 ZNF219 ZNF365 ZNF385D ZNF530 ZNF581 ZNF665 ZNF704 ZNF732 ZNF850 ZNF90 ZNRF2 ZPLD1 ZSWIM5 ZSWIM8 ZWINT ZZEF1
